Paper: PMC3084937
Gene lists read by software from the paper's tables and supplementary files (Rummagene). Names were converted to human gene symbols, whatever the organism studied; row order is not kept.

Column: 10126_2010_9284_MOESM1_ESM.xls-Sheet1-Unnamed_1
Caption: We used the BAC end sequences from contigs **1**  Genes annotated in the region of medaka chromosome 24 syntenic to the ISAV resistance QTL in Atlantic salmon (XLS 582 kb)
Genes (112): ABCD4, ABHD1, ABRACL, ACSS1, ACTL7A, ALLC, ARHGAP18, BACH2, C6orf58, CASP8AP2, CCN2, CCN6, CEBPZ, CENPE, CEP43, CFAP61, CHAC1, CHGA, CLEC11A, CLU, COX7A2, CRNKL1, DAAM1, DCAF4L2, DDX51, DNMT3A, DPYSL5, DSE, DTNB, E2F6, EHD3, EIF2B2, ELOVL4, EMC7, EPB41L2, EPHA7, EXOC8, FAM89A, FDFT1, FHDC1, FKBP6, FOS, FRK, FSAF1, GAREM2, GATA4, GNPAT, GPR63, HDAC2, HDDC2, HECA, HS3ST5, HSDL1, IL20RA, INO80, ITPKB, KIF3C, KNL1, KNSTRN, L3HYPDH, LATS1, LRP11, MAN1A1, MAP3K5, MAP3K6, MAP3K7, MAPRE3, MARCKS, MDN1, MED23, MTIF3, NDUFAF4, NDUFAF7, NKAIN2, NT5DC1, NUDT14, NUP43, PCMT1, PIGH, RAB10, RAD51, REPS1, RMDN3, RNASEH1, RNF217, RPS7, SCARA3, SCG5, SEL1L, SENP6, SLC25A47, SMIM8, SNX9, SPRTN, STUM, STX7, TAF1B, TBC1D32, TFAP2B, TFAP2D, TMED10, TMEM200A, TMEM214, TPD52L1, TRDN, TTC13, TUBE1, UBE2J1, UFL1, VPS18, VRTN, XRN2

Column: 10126_2010_9284_MOESM2_ESM.xls-Sheet1-Unnamed_1
Caption: We used the BAC end sequences from contigs 1180, 386, 1907, 6**2**  Annotated genes in the tetraodon region of linkage group 14 syntenic to the ISAV resistance QTL in Atlantic salmon (XLS 1620 kb)
Genes (324): ABCD4, ABHD1, ACAT2, ACBD3, ACOT2, ACP1, ACTL7A, ACTR10, ADAT2, ADGB, ADGRF3, ADGRF5, ADGRG6, AFDN, AGBL5, AIDA, AIG1, AK9, AKAP12, AKAP7, ALDH8A1, ALLC, ANKEF1, ARF6, ARHGAP18, ARMC2, ARMH4, ARV1, ATAD2B, ATF3, ATP6V1D, ATRAID, AVEN, BATF, BLK, BPNT1, BROX, BTBD9, BUB1, C12orf57, C1orf198, CAD, CALM1, CCDC25, CCDC85C, CCN2, CCNC, CCNK, CCR6, CD164, CD2AP, CDC40, CDC42BPA, CEP43, CEP57L1, CFAP61, CHRNA2, CLEC11A, CLU, CLVS2, CMTR1, COX7A2, CRISP3, CRNKL1, CYP46A1, CYRIA, DAAM1, DCAF4L2, DCPH1, DDX1, DRC1, DRC5, DSE, DTL, DUSP10, DYNLT1, EFHC1, EHD3, EIF2B2, EIF2B4, EIF2S1, ELP3, EMC7, ENPP1, ENPP5, EPB41L2, EPM2A, ESCO2, ESR1, EVA1A, EXOC8, EXTL3, EYA4, FAM110C, FAM89A, FAU, FBXO25, FDFT1, FIG4, FKBP1B, FKBP3, FKBP6, FLRT2, FLVCR1, FNTB, FOS, FRK, FUT8, GAREM2, GATA4, GEN1, GJB7, GLRX5, GNPAT, GPATCH2, GPR176, GPR6, GPR63, GPRC6A, GTF2A1, GTF2H5, GTF3C2, GZF1, HADHB, HBS1L, HDAC2, HDDC2, HLX, HNRNPU, HPCAL1, HS3ST5, HSDL1, HTR1B, IFT172, INO80, INTS7, INTS9, IRAK1BP1, ISM2, ITPKB, IYD, KATNBL1, KCNS3, KIF25, KLHL29, L3HYPDH, LAMA2, LAMP5, LAPTM4A, LATS1, LEFTY2, LIN28B, LIN9, LPGAT1, LRATD1, LRG1, LRP11, MAP3K5, MARCKS, MCM3, MED23, MEP1A, METTL22, METTL24, MGAT2, MIA2, MIA3, MIXL1, MMUT, MOXD1, MPV17, MRPL19, MRPS10, MRPS18A, MSGN1, MSRA, MTFR2, MTHFD1L, MTMR9, MYB, MYCN, NAA30, NBAS, NCOA1, NDUFAF4, NEK2, NFKBIE, NHSL1, NKAIN2, NKX2-8, NME6, NR2E1, NSL1, NT5C1B, NT5DC1, NT5E, NUP43, PAK5, PAQR8, PARP1, PBK, PCMT1, PDE7B, PDIA6, PEX3, PGF, PGM3, PHIP, PIGH, PLA2G7, PLCB4, PLEKHG1, POU3F2, PPIL6, PPP1R14C, PPP2R5A, PPP4R3A, PPP4R4, PRKRIP1, PRPF39, PSMA6, PSMC1, PTPN14, PTPRK, PTRHD1, PUM2, RAB10, RAB15, RAD51, RARS2, RD3, RDH14, REPS1, RFX6, RHAG, RHOB, RIOX2, RMDN3, RNF19B, RNF217, RNF8, RNGTT, RPS12, RPS29, RPS6KC1, RPS7, RSPH9, RUNX2, SCARA3, SCARA5, SCG5, SCML4, SEC63, SENP6, SERAC1, SESN1, SGK1, SLC22A16, SLC25A47, SLC2A12, SLC30A1, SLC30A3, SLC35A1, SLC35B2, SLC35D3, SLC35F6, SMC6, SMPDL3A, SNW1, SNX17, SNX3, SNX9, SOD2, SOX7, SPRTN, SRSF5, STUM, STX7, SYTL3, TAF1A, TAF1B, TAGAP, TBC1D32, TBX18, TCF21, TCP1, TMED10, TMEM134, TMEM18, TMEM181, TMEM200A, TMEM214, TMEM242, TMEM63A, TNFRSF21, TPD52L1, TRAM2, TRIB2, TRIM54, TRIM67, TSHR, TTC13, TXLNB, UBXN2A, UNC93A, UST, UTRN, VASH2, VGLL2, VIPAS39, VPS18, VRTN, WASF1, WDCP, WTAP, XRCC3, XRN2, YLPM1, ZBTB1, ZBTB2, ZBTB25, ZC3H14, ZNF410, ZNF512

Column: 10126_2010_Article_9284.nxml--Tetraodon_gene
Caption: and disease progression (Heeney et al. 2006). Among these are the tripartite motif-containing protein TRIM**5**  Candidate genes for ISA resistance in the QTL syntenic regions of the tetraodon and medaka genomes based on the predicted functions of gene productsHDDC2TLR5HIVEP2Not annotated in syntenic regionIL20RA
Genes (6): FLVCR1, HDDC2, HIVEP2, IRAK1BP1, NFKBIA, TLR5
